Paper: PMC9117467
Gene lists read by software from the paper's tables and supplementary files (Rummagene). Names were converted to human gene symbols, whatever the organism studied; row order is not kept.

Column: v1.xml-Table_1-Gene
Genes (10): AKAP11, ATP9A, CHD1L, CHRNB2, CYP2A13, DOP1A, FREM2, PCDHGA8, SHANK1, TOPAZ1
